Paper: PMC13702251
Source: Rummagene, which extracts columns of genes from supplementary tables. Genes are given as human symbols even where the study used another organism, and not in the table's order.

Column: v1.xml-Table_1-Protein
Genes (8): BLM IFI16 MRE11 NHEJ1 PARP1 RBM14 RIGI XRCC1
